Paper: PMC13626482 (part 3 of 5)
Source: Rummagene, which extracts columns of genes from supplementary tables. Genes are given as human symbols even where the study used another organism, and not in the table's order.

Column: JEV2-15-e70353-s005.xlsx-Supplementary_Data_-_Table_ST4-Stromal_other_952
Genes (945): A2M, ABCA1, ABLIM3, ACACB, ACADSB, ACAN, ACBD3, ACKR1, ACSL1, ACVR1C, ACVRL1, ADAM12, ADAM15, ADAMTS1, ADAMTS15, ADAMTS18, ADAMTS4, ADAMTS5, ADAMTS9, ADCY4, ADGRA2, ADGRF5, ADGRL4, ADIPOQ, ADM2, ADM5, ADRA2C, ADRB1, ADRB2, ADRB3, ADSS2, AFAP1L1, AFDN, AGER, AGT, AIF1L, AKAP12, ALDH1A2, ALPL, AMMECR1L, ANGPT2, ANGPTL2, ANKRD13B, ANKRD29, ANXA2R, ANXA3, AOC3, APCDD1, APLNR, APOC1, APOL3, APOL6, APOLD1, APPL2, AQP1, AQP5, AQP7, AR, ARAP3, ARC, ARHGAP29, ARHGAP31, ARHGEF15, ARMH4, ARNT, ARRDC2, ATF4, ATOH8, ATP2B4, ATP8B2, ATRX, AVPR2, AZGP1, B3GNT5, B4GALNT1, BAALC, BCAM, BCAT2, BCL6B, BGLAP, BICRAL, BMP1, BMP2, BMP4, BMP5, BMP6, BPNT2, BST2, BTBD3, BTNL9, C11orf96, C1QTNF12, C1QTNF9, C1QTNF9B, C1orf54, C20orf204, C2CD4B, C2CD4C, C2orf92, C3, C5AR1, C9orf40, CA4, CACNB3, CALB1, CALB2, CALCRL, CALHM5, CAMK1, CAPN11, CARD6, CARD8, CARS1, CASKIN2, CAV1, CAVIN1, CAVIN2, CAVIN3, CBFA2T3, CCDC163, CCDC178, CCDC85A, CCL11, CCN1, CCN2, CCN3, CCN5, CCRL2, CD109, CD248, CD300LG, CD320, CD34, CD36, CD44, CD81, CD93, CDC42EP3, CDH11, CDH24, CDH5, CDO1, CEBPA, CEBPD, CEMIP2, CENATAC, CEP20, CEP68, CERT1, CETP, CFAP92, CFD, CGAS, CH25H, CHAD, CHODL, CHRD, CIDEA, CIDEC, CITED1, CLDN5, CLEC14A, CLEC1A, CLEC3B, CLIC2, CMTM8, CNTNAP3B, COL10A1, COL11A1, COL11A2, COL12A1, COL15A1, COL1A1, COL2A1, COL4A1, COL4A2, COL5A3, COL6A1, COL6A2, COL9A1, COL9A3, COMP, CORT, CPAMD8, CPLANE1, CPLX1, CPNE2, CPPED1, CPT1B, CPXM1, CRACDL, CREB3L1, CREB3L2, CREB5, CRIM1, CRIP2, CRTAC1, CRYBG3, CRYGN, CSF3, CSKMT, CST11, CTNNB1, CUX1, CX3CL1, CXCL12, CYGB, CYP11B2, CYP1A1, CYP1B1, CYP27A1, CYP27B1, CYP27C1, CYTH3, CYTL1, CYYR1, CZIB, DCHS1, DEFB124, DELE1, DENND11, DENND2B, DEPP1, DEPTOR, DES, DIPK1B, DIPK2A, DIPK2B, DLK1, DLL1, DLL4, DOC2B, DOCK6, DOCK9, DOP1A, DPRX, DPT, DPYSL2, DSEL, DTWD1, DYNC2I1, DYNLT2, DYNLT2B, DYSF, EBF1, EBF2, EBF3, ECE1, ECRG4, ECSCR, EDDM13, EDNRB, EFCC1, EFNB2, EGFL6, EGFL7, EGFR, EHD2, ELAPOR2, ELK3, ELOVL3, EMCN, EMILIN3, EMP1, ENDOU, ENG, ENTR1, EPAS1, EPHB4, EPRS1, EPSTI1, ERG, ESAM, ESM1, ESR1, ETS1, EXOC3L1, EXOC3L2, F2R, F2RL3, F8, FABP4, FABP5, FADS3, FAM107A, FAM110D, FAM124B, FAM162B, FAM167B, FAM241A, FAM43A, FAP, FARP1, FAS, FAT4, FBH1, FBLN2, FBXO31, FCSK, FES, FFAR2, FGD5, FGF10, FGF18, FGF2, FGF23, FGF7, FGFR1, FGFR2, FJX1, FKBP9, FLT1, FLT4, FMNL3, FMO1, FMO2, FOXC1, FOXO1, FST, FUT1, FZD4, GADD45B, GAL, GALNT15, GALNT17, GARRE1, GASK1B, GATA3, GBP4, GDF10, GDF7, GET1, GFOD1, GFUS, GH1, GIMAP1, GIMAP4, GIMAP5, GIMAP6, GIMAP7, GIMAP8, GIPC3, GLI1, GLI3, GMFG, GNAI2, GNAZ, GNG11, GOLM2, GPER1, GPIHBP1, GPR146, GPR3, GPR4, GRAP, GRK2, GSC, GSN, GUCY1A1, GUCY1B1, GULP1, H1-10, H2AC6, H2AJ, H2AX, H2AZ1, H2BC11, H2BC6, H3-3A, H3-3B, H6PD, HAND2, HAPLN1, HDGFL3, HEG1, HES5, HEXD, HEY1, HIF1A, HIF3A, HLA-E, HLX, HMCN1, HNRNPU, HOXA10, HOXA11, HOXA3, HOXA4, HOXA6, HOXB3, HOXC4, HOXC6, HOXC8, HOXC9, HOXD10, HOXD3, HOXD4, HOXD8, HOXD9, HRCT1, HSD11B1, HSD17B13, HSPA12B, HSPG2, HTR2B, HYAL2, IBSP, ICAM1, ICAM2, ICAM3, ICAM4, ID1, ID3, IER5L, IFI16, IFI27, IFI44, IFI44L, IFIT1, IFIT2, IFIT3, IFITM2, IFTAP, IGF1, IGF2, IGFBP4, IHO1, IL10RA, IL15, IL18BP, IL33, IL3RA, IL6, ILRUN, INAFM1, INHBB, INKA1, INSR, IQCN, IRAG2, IRAK3, ITGA1, ITGA2, ITGA4, ITGA5, ITGA6, ITGAV, ITM2A, ITPKB, ITPRID2, ITPRIP, ITPRIPL2, JAG2, JAM2, JCAD, JDP2, JUND, KANK3, KATNIP, KCNK4, KCTD12, KDR, KIAA1210, KIF17, KIF25, KIF26A, KIFBP, KIRREL1, KIT, KLF2, KLF4, KLF7, KLF9, LAMA4, LAMC2, LAP3, LARGE1, LARS1, LBP, LCN2, LCN6, LDB2, LDLRAD2, LEFTY2, LEP, LEPR, LGALS12, LHFPL6, LHX8, LIFR, LIMS2, LIPE, LMCD1, LMO2, LMO4, LNX1, LOX, LPAR6, LPIN1, LPL, LRATD2, LRMDA, LRP1, LRP4, LRP5, LRRC32, LRRC70, LRRC8C, LTO1, LUM, LY6H, MADCAM1, MAGED1, MAOB, MAP3K20, MAP3K6, MAPK11, MAPK12, MARCHF2, MARCHF5, MARCHF6, MARCHF7, MARCHF9, MATN1, MATN3, MC2R, MCAM, MCF2L, MCTP1, MEIS1, MEOX1, MEOX2, MEST, METRN, METRNL, MFNG, MGLL, MGP, MIA, MIDEAS, MIGA1, MLKL, MME, MMP1, MMP11, MMP13, MMP2, MMP3, MMP9, MMRN2, MNDA, MOSMO, MOXD1, MPZL1, MROH8, MRTFA, MRTFB, MSX1, MT1A, MT1M, MT2A, MTLN, MTUS1, MX1, MX2, MXD4, MYCT1, MYMX, MYO1C, MYO5C, NAA80, NECTIN2, NEDD9, NES, NEURL1B, NF2, NHERF2, NID1, NID2, NINJ2, NIPSNAP3B, NLRP3, NMB, NNMT, NOD1, NOD2, NOG, NOS3, NOSTRIN, NOTCH1, NOTCH4, NOVA2, NPDC1, NPNT, NPR1, NPW, NQO1, NR1H3, NR2F1, NRARP, NRG4, NRN1, NRP1, NTAQ1, NUDT11, NUP42, OAS2, OBI1, OLFML1, OLFML2A, OLFML2B, OR51E1, OR52N5, OSBPL1A, OSR2, P2RX4, P2RX5, PABPC4L, PALMD, PAPPA, PARD6G, PBX3, PCDH1, PCDH12, PCDH17, PCDH18, PCDH19, PCDHB15, PCDHB2, PCDHB3, PCDHB4, PCDHGA12, PCED1A, PCK1, PCNX1, PDE2A, PDE3B, PDGFB, PDGFRA, PDGFRB, PDK4, PDPN, PEAR1, PECAM1, PEMT, PENK, PFN1, PGR, PHEX, PHLDB1, PIK3R3, PIKFYVE, PIP4P2, PKD1L1, PKN3, PLAAT3, PLCD4, PLCG2, PLEKHG1, PLEKHH2, PLIN1, PLIN4, PLPP1, PLS3, PLSCR4, PLVAP, PLXND1, PML, PNMA8B, PNPLA2, PODXL, POGLUT3, POLR1F, POLR1H, POSTN, PPARG, PPARGC1A, PPFIBP1, PPP1R14A, PRAG1, PRDM16, PRG4, PRKDC, PRLR, PRND, PROKR1, PRX, PRXL2A, PRXL2B, PRXL2C, PTGES, PTH1R, PTHLH, PTN, PTPRB, PTPRM, PUM3, PWWP3A, PXDC1, PXDN, PXMP2, RAMP1, RAMP2, RAMP3, RAPGEF3, RARRES2, RASIP1, RASL11A, RBIS, RBMS2, RBP7, RELCH, RELL1, REM1, RESF1, RETN, REV3L, RFLNB, RGCC, RHOB, RHOJ, RIGI, RIPOR1, RNASE1, RNF122, RNF227, RO60, ROBO4, RPRM, RRAS, RSAD2, RSPO3, RUNX2, RUNX3, RUSF1, S100A8, S100A9, S1PR1, SASH1, SCARA5, SCARB1, SCARF1, SCN11A, SCN4A, SCN4B, SCRG1, SCUBE2, SDC3, SEC14L1, SELENON, SELENOW, SELP, SEMA3F, SEMA3G, SEMA6B, SEMA6C, SEPTIN10, SEPTIN2, SEPTIN7, SEPTIN8, SEPTIN9, SERPINF1, SERTAD1, SFRP4, SH2D3C, SH3BP5, SH3PXD2A, SHANK3, SHC2, SHE, SHFL, SHISAL1, SHOX, SIX5, SLC14A1, SLC16A14, SLC1A5, SLC2A3, SLC2A4, SLC36A2, SLC37A3, SLC49A3, SLC60A1, SLC66A2, SLC66A3, SLC6A6, SLC9C1, SLCO4A1, SLFN11, SLFN12, SMARCA1, SMIM10, SMO, SNAI1, SNCG, SNED1, SOCS1, SOCS2, SOCS3, SOST, SOX17, SOX18, SOX6, SOX7, SP7, SPAAR, SPARC, SPARCL1, SPINDOC, SPNS2, SPP1, SPRING1, SPRY1, SPRY4, SPTBN1, SRPX2, STAB1, STARD8, STAT1, STAT6, STC1, STEAP4, STING1, STOM, STON1, SULT1A1, SULT1C4, SULT1E1, SYAP1, TACC1, TAMALIN, TAOK2, TARS3, TASOR, TASOR2, TBL1X, TBX1, TBXA2R, TCEAL3, TCF15, TCF21, TCF4, TCF7L1, TCIM, TCN2, TEK, TENT4A, TFE3, TGFBR2, TGM2, THAP12, THBD, THSD1, THY1, TICAM2, TIE1, TIMP1, TIMP3, TIMP4, TLE5, TLNRD1, TLR1, TLR2, TLR3, TLR4, TLR5, TM4SF18, TM6SF1, TMCC3, TMEFF1, TMEM100, TMEM131L, TMEM204, TMEM255B, TMEM26, TMEM263, TMEM273, TMEM47, TMEM88, TMTC1, TNC, TNFRSF10A, TNFRSF10D, TNFRSF4, TNFRSF8, TNFRSF9, TNFSF11, TNFSF12, TNMD, TNN, TNS2, TNXB, TPO, TPTEP2-CSNK1E, TRAPPC3L, TRIP10, TRO, TSPAN13, TSPAN18, TSPAN4, TSPO, TSPYL4, TUT1, TUT4, TWIST2, TXLNA, TXNIP, UACA, UCP1, ULBP2, URB1, USHBP1, VAMP5, VAT1, VCAM1, VDR, VEGFA, VEGFC, VPS35L, VSIR, VWF, WARS1, WDR86, WNT11, WNT2, WNT4, WNT5A, WT1, XAF1, XDH, XPO1, ZBTB16, ZBTB46, ZBTB8A, ZDHHC9, ZFP36, ZFTA, ZNF366, ZNF423, ZNF442, ZNF521, ZNF711, ZNF792, ZNF875, ZSWIM9

Column: JEV2-15-e70353-s005.xlsx-Supplementary_Data_-_Table_ST4-Macrophages_1165
Genes (1120): ABI3, ABL2, ACKR5, ACOD1, ACP2, ACP5, ACRBP, ADA2, ADAM17, ADAM8, ADAMDEC1, ADAMTS2, ADAP2, ADCY7, ADGRE1, ADGRE2, ADGRE3, ADGRE5, ADORA3, ADPRH, AGRP, AHR, AIDA, AIF1, AKIRIN2, ALDH16A1, ALOX12, ALOX5, ALOX5AP, AMPD2, ANKDD1A, AOAH, AP1B1, AP1S2, AP2A2, AP2S1, AP5B1, APAF1, APBB1IP, APOL3, AQP10, AQP9, AREG, ARHGAP30, ARHGAP4, ARHGDIB, ARID5A, ARL11, ARL8B, ARMH1, ARPC1B, ARPC4-TTLL3, ARRB2, ARRDC2, ARRDC3, ASAH1, ASCL4, ASTL, ATF6, ATP13A1, ATP13A3, ATP1B3, ATP2B1, ATP6AP1, ATP6AP2, ATP6V0C, ATP6V0D1, ATP6V1F, ATP8B4, AZIN1, B2M, B3GAT3, BACH1, BASP1, BATF2, BATF3, BCAT1, BCKDK, BCL2A1, BLVRA, BMP2K, BRI3, BST1, BTK, BTN2A1, BTN3A1, BTN3A2, BTN3A3, C11orf21, C19orf38, C1QA, C1QB, C1QC, C1orf162, C1orf54, C3AR1, C5AR1, C5AR2, C9orf72, CALHM6, CAMK1, CAPG, CARD19, CARD6, CARD9, CASP1, CASP4, CASP9, CASS4, CCDC22, CCDC6, CCL13, CCL14, CCL18, CCL2, CCL22, CCL23, CCL24, CCL3, CCL3L3, CCL4, CCL4L2, CCL5, CCL7, CCM2L, CCR1, CCR2, CCR3, CCR5, CCR7, CCRL2, CD101, CD14, CD163, CD180, CD19, CD1A, CD1B, CD1C, CD1D, CD1E, CD200, CD200R1, CD207, CD209, CD226, CD300A, CD300C, CD300E, CD300LB, CD300LF, CD302, CD33, CD36, CD37, CD3E, CD4, CD48, CD52, CD53, CD55, CD5L, CD68, CD72, CD74, CD80, CD83, CD84, CD86, CD93, CDC25B, CDC42EP2, CDC42SE1, CDKN2D, CEACAM4, CEBPB, CEBPD, CEBPE, CEPT1, CETP, CFLAR, CFP, CGAS, CH25H, CHCHD6, CHD1, CHI3L1, CHIT1, CHMP1B, CHST15, CHSY1, CIITA, CKLF, CLEC10A, CLEC12A, CLEC4A, CLEC4D, CLEC4E, CLEC4F, CLEC4G, CLEC5A, CLEC7A, CLEC9A, CLECL1, CLIC2, CLNK, CMKLR1, CMTM5, CMTM6, CNEP1R1, CNN2, COL8A2, COLGALT1, COMMD5, COMMD9, CORO1A, COTL1, CPM, CPNE3, CPPED1, CPVL, CR1, CREBL2, CREG1, CRTC2, CRYBB1, CSF1R, CSF2RA, CSF2RB, CSGALNACT2, CST3, CTNNB1, CTNS, CTSB, CTSD, CTSK, CTSL, CTSS, CTSZ, CTTNBP2NL, CX3CR1, CXCL1, CXCL10, CXCL11, CXCL16, CXCL2, CXCL3, CXCL5, CXCL6, CXCL8, CXCL9, CXCR4, CYBA, CYBB, CYBC1, CYP27A1, CYP2S1, CYRIA, CYSLTR2, CYTH4, CYTIP, DAB2, DAPP1, DBNDD2, DCANP1, DCSTAMP, DEFA3, DHX58, DLL1, DMXL2, DNASE1L1, DNASE1L3, DNASE2, DNASE2B, DNMBP, DOCK11, DOCK2, DOK1, DOK2, DOK3, DPEP2, DRGX, DSE, DTX3L, DUSP1, DUSP2, DUSP4, DUSP5, EBI3, EDAR, EDEM1, EEIG2, EGLN3, EHBP1L1, ELF2, ELL2, EMB, EMILIN2, EML3, EMP3, ENTPD1, EREG, ETS2, ETV3, EVI2A, EVI2B, EXOC3L1, F13A1, F2R, FABP4, FAM110A, FAM117B, FAM20C, FAM43A, FAM9C, FBP1, FCAR, FCER1A, FCER1G, FCGBP, FCGR1A, FCGR2A, FCGR2B, FCGR3A, FCGR3B, FCGRT, FCN1, FERMT3, FES, FFAR2, FFAR3, FGD2, FGD4, FGF20, FGL2, FGR, FKBP15, FKBP5, FLT3, FLT3LG, FMNL1, FNBP1, FNIP2, FOLR2, FOXJ2, FOXO3, FPR1, FPR2, FPR3, FTL, FUCA1, FUT4, FYB1, G0S2, GAA, GAL, GAL3ST4, GALR2, GAPT, GAS2L3, GATA6, GBGT1, GBP1, GCA, GCH1, GDA, GDF15, GGTA1, GHDC, GIMAP1, GIMAP4, GJD3, GK, GLB1, GLIPR1, GLIPR2, GLMP, GLUD1, GMFG, GMIP, GNA13, GNA15, GNAI3, GNB4, GNG10, GNG11, GNGT2, GNPDA1, GP1BA, GP6, GP9, GPAT3, GPBAR1, GPNMB, GPR132, GPR157, GPR171, GPR183, GPR25, GPR31, GPR34, GPR42, GPR68, GPR82, GPR84, GPRIN3, GPSM3, GRAP2, GRK2, GRK3, GRN, GSAP, GSDMA, GUSB, H2BC12, H3C10, H4C9, HACD4, HAPLN3, HAVCR2, HBE1, HBG1, HBG2, HCK, HCLS1, HCST, HEXA, HFE, HILPDA, HK3, HLA-A, HLA-B, HLA-C, HLA-DMA, HLA-DMB, HLA-DOA, HLA-DPA1, HLA-DPB1, HLA-DQA1, HLA-DQA2, HLA-DQB1, HLA-DQB2, HLA-DRA, HLA-DRB1, HLA-DRB5, HLA-E, HLA-F, HMOX1, HNMT, HPGD, HPGDS, HPS5, HPS6, HPSE, HRH2, HS3ST3A1, HSPA6, HYAL2, IBSP, ICOSLG, IER5, IFI27, IFI30, IFI44L, IFNA14, IFNAR2, IFNB1, IGFLR1, IGSF21, IGSF6, IL10, IL10RA, IL13RA1, IL15, IL17RA, IL18BP, IL18R1, IL1A, IL1B, IL1R2, IL20, IL24, IL34, IL4R, IL6R, INPP5D, INSIG1, IPMK, IRAK2, IRAK3, IRF3, IRF5, IRF8, IRF9, IRS2, ITGA2B, ITGA4, ITGAD, ITGAL, ITGAM, ITGAX, ITGB2, ITGB3, JADE2, JAK3, JAML, JARID2, KAZALD1, KBTBD8, KCNAB2, KCNE1, KCNE3, KCNJ5, KCNK13, KCTD12, KCTD20, KDM5D, KDM6B, KIR2DL1, KIR2DL3, KIR2DL4, KIR3DL1, KIR3DL2, KLF4, KLF7, KLHDC4, KLHL6, KMO, KYNU, LACC1, LAG3, LAIR1, LAMP1, LAP3, LAPTM5, LAT, LAT2, LCP1, LCP2, LFNG, LGALS12, LGALS3, LGMN, LILRA1, LILRA2, LILRA4, LILRA5, LILRA6, LILRB1, LILRB2, LILRB3, LILRB4, LILRB5, LIMK1, LIMS1, LIPA, LIPN, LITAF, LOC102723407, LONRF3, LORICRIN, LOXL3, LPAR6, LPCAT1, LPCAT2, LPXN, LRRC25, LRRFIP1, LRRK1, LST1, LTB4R, LY6G6F, LY86, LY96, LYN, LYSET, LYVE1, LYZ, M6PR, MAF, MAFB, MAMDC2, MAN1A1, MAN2B1, MANBA, MAP2K1, MAP3K7CL, MAP3K8, MAPK7, MARCHF1, MARCO, MAT2A, MBD2, MBOAT4, MCEMP1, MCL1, MCOLN1, MCOLN2, MEFV, MERTK, METRNL, MFSD1, MGAT1, MICALL2, MICB, MILR1, MIMS1, MIS18BP1, MKNK1, MLKL, MMD, MMP12, MMP19, MMP8, MMP9, MNDA, MOB3A, MPEG1, MPP1, MRC1, MS4A4A, MS4A4E, MS4A6A, MS4A7, MSR1, MVB12A, MX1, MX2, MYD88, MYO1F, MYO1G, NAAA, NABP1, NAGA, NAGK, NAIP, NAMPT, NBN, NBPF26, NBPF9, NCEH1, NCF1, NCF2, NCF4, NCKAP1L, NCOA4, NCR1, NDEL1, NELFA, NFAM1, NFATC1, NFE2L2, NFIL3, NFKB1, NFKB2, NFKBIA, NFKBID, NFKBIE, NFKBIZ, NHLRC1, NINJ1, NKD2, NKRF, NLRC4, NLRP1, NLRP12, NLRP3, NOCT, NOD2, NOS3, NOTCH1, NOTCH2NLA, NOX5, NPC2, NPL, NPY1R, NPY5R, NR1H3, NR4A2, NR4A3, NR5A1, NRGN, NRP2, NRROS, NSMAF, NTN4, NUDT5, OAS2, OCSTAMP, OGFRL1, OLR1, OR2B11, OR2B6, OR52N4, OR5AK2, OR5AN1, ORAI3, OSCAR, OSM, OSTM1, OTOA, OTUD1, OTULINL, OVCA2, OXSR1, P2RY13, P2RY6, P3H2, PABPC4, PADI4, PAG1, PAPSS2, PARP14, PARP9, PARVB, PARVG, PBX2, PCNX3, PDE1B, PDE2A, PDGFB, PDPK1, PEAK3, PECAM1, PELI1, PF4, PF4V1, PFKFB3, PHF11, PI4K2A, PIGA, PIK3AP1, PIK3R5, PILRA, PIM3, PITPNM3, PLA2G15, PLA2G7, PLAUR, PLBD1, PLCB2, PLD3, PLEK, PLEKHG2, PLEKHM2, PLEKHO1, PLEKHO2, PLET1, PLTP, PLXNB2, PLXNC1, PLXND1, PMAIP1, PNPLA8, PNRC1, POLR1F, POLR2J2, POU2F2, PPARG, PPBP, PPIF, PPM1M, PPP1R15B, PPP1R3G, PPT1, PPTC7, PRAM1, PREX1, PRKCD, PRKD2, PRNP, PROK2, PRSS36, PSAP, PSMB8, PSMB9, PSME1, PSTPIP1, PSTPIP2, PTAFR, PTCRA, PTGDR, PTGER2, PTGER4, PTGS1, PTGS2, PTPN18, PTPN6, PTPRC, PTPRE, PTPRO, PTX3, PYCARD, RAB20, RAB31, RAB39A, RAB42, RAB7B, RABEP2, RAP2C, RAPGEF1, RARA, RASA3, RASGEF1B, RASGRP2, RASGRP4, RASSF2, RASSF3, RASSF5, RB1, RBBP8, RBM47, RBPJ, RCC2, RCSD1, REL, RELT, RENBP, RETN, RFPL4A, RGL1, RGS1, RGS10, RGS18, RGS19, RGS2, RHOQ, RILPL2, RIN3, RINL, RIPK2, RIPK3, RIT1, RLIM, RMDN3, RNASE1, RNASE2, RNASE3, RNASE6, RNASEK, RNASET2, RNF13, RNF130, RNF135, RNF144B, RNF145, RNF185, RNF19B, RNH1, RP2, RPS6KA1, RRAGC, RRP12, RUBCNL, RUFY1, RUNX3, S100A12, S100A4, S100A8, S100A9, S100Z, SAMHD1, SAMSN1, SAP30, SASH3, SCAMP2, SCARF1, SCGB1C1, SCIMP, SCN11A, SCN1B, SDCBP, SDCCAG8, SDE2, SDS, SECTM1, SELENOP, SELL, SELP, SELPLG, SEMA3D, SEMA6B, SERPINB8, SERPINB9, SESN1, SETDB2, SFT2D3, SGK1, SGPP1, SH2B3, SH3BP2, SH3BP5, SH3TC1, SHISAL2A, SHKBP1, SHTN1, SIDT2, SIGLEC1, SIGLEC10, SIGLEC11, SIGLEC12, SIGLEC14, SIGLEC15, SIGLEC5, SIGLEC7, SIGLEC9, SIRPA, SIRPB1, SIRPB2, SLA, SLA2, SLAMF7, SLAMF8, SLAMF9, SLC11A1, SLC15A3, SLC16A10, SLC16A6, SLC18B1, SLC1A3, SLC27A1, SLC2A3, SLC31A2, SLC35F6, SLC37A2, SLC38A6, SLC40A1, SLC43A3, SLC46A1, SLC49A3, SLC68A1, SLC7A7, SLCO2B1, SLFN11, SLFN12, SLFN14, SMAP2, SMIM3, SMOX, SNAI3, SNN, SNX10, SNX20, SNX24, SNX3, SOAT1, SOD2, SP140L, SPDYC, SPI1, SPIC, SPIDR, SPIN2A, SPN, SPP1, SRGAP2, SRGAP2B, SRGAP2C, SRGN, ST14, ST8SIA4, STAB1, STAB2, STARD8, STAT2, STAT6, STING1, STK17B, STX11, STX4, STX6, STXBP2, STXBP3, SUCNR1, SUMF1, SUSD6, SWSAP1, SYK, SYN1, TAF13, TAGAP, TAMALIN, TANK, TAP1, TAP2, TASL, TBC1D2, TBC1D8, TBX19, TBXA2R, TBXAS1, TBXT, TCF19, TCHH, TCIRG1, TCOF1, TCTN3, TES, TESK1, TET2, TFE3, TFEC, TFPT, TGFB1, TGFBI, TGFBR1, THAP2, THBD, THBS1, THEMIS2, TICAM2, TIFAB, TIGAR, TIMP1, TIPE2, TLN1, TLNRD1, TLR1, TLR2, TLR4, TLR5, TLR6, TLR7, TLR8, TLX1, TM2D2, TM4SF19, TM6SF1, TMEM121B, TMEM150B, TMEM170B, TMEM218, TMEM236, TMEM248, TMEM26, TMEM273, TMEM40, TMEM71, TMEM86A, TMIGD3, TNF, TNFAIP2, TNFAIP3, TNFRSF14, TNFRSF1B, TNFRSF25, TNFRSF4, TNFRSF6B, TNFRSF8, TNFSF12, TNFSF13, TNFSF13B, TNFSF14, TNFSF4, TNFSF8, TNFSF9, TOMM40L, TOP1, TOR4A, TP53BP2, TPP1, TPRA1, TRADD, TRAPPC3L, TREM1, TREM2, TREML1, TREML4, TRIM14, TRIM21, TRIM25, TRIM34, TRPM2, TRPV2, TSPAN33, TTYH3, TUBB1, TYMP, TYROBP, UBA7, UCP2, UNC93B1, UPF2, UPP1, USF2, USP12, USP18, VAV1, VCAM1, VCAN, VEGFA, VENTX, VIM, VMA21, VMA22, VNN2, VPS11, VPS18, VSIG4, VSTM1, WARS1, WAS, WASHC4, WDFY4, WDR81, WSB1, XCR1, ZBTB40, ZC3H12D, ZDHHC24, ZEB2, ZFAND5, ZFP36L2, ZGLP1, ZNF223, ZNF267, ZNF281, ZNF331, ZNF600, ZYX

Column: JEV2-15-e70353-s005.xlsx-Supplementary_Data_-_Table_ST4-Monocytes_1355
Genes (1339): ABCC3, ABCC6, ABI3, ABTB1, ACE, ACOT9, ACP2, ACP5, ACRBP, ACSS2, ACTB, ACTR2, ACVRL1, ACY3, ADA, ADA2, ADAM15, ADAM19, ADAM8, ADAM9, ADAMDEC1, ADAMTSL4, ADAP2, ADCY7, ADD2, ADGRD1, ADGRE1, ADGRE2, ADGRE3, ADISSP, ADORA2A, ADORA2B, ADPGK, AFMID, AGO4, AGPAT3, AIF1, AIFM3, AK4, AK8, ALDH1A1, ALDH2, ALDH3B1, ALOX15B, ALOX5, ALPK1, ALPK2, AMPD2, AMY2B, ANG, ANKRD22, ANKRD35, ANKRD50, ANXA2, ANXA6, ANXA7, ANXA8L1, ANXA9, AOAH, AP1S2, AP2A1, APAF1, APH1B, APLP2, APOBEC3A, APOBEC3G, APOBEC3H, APOL4, AR, ARAP1, ARHGAP22, ARHGAP24, ARHGAP29, ARHGAP30, ARHGAP45, ARHGEF10L, ARHGEF2, ARHGEF40, ARL11, ARL6IP5, ARMC9, ARPC1B, ARPC2, ARPC4, ARPC5, ARPIN, ARRB1, ARRB2, ARRDC4, ARSB, ASAP1, ASB13, ASGR1, ASGR2, ASMTL, ASPHD2, ATF3, ATF5, ATG7, ATOSB, ATP6V0B, ATP6V1A, ATP6V1B2, ATP8B3, AVPR2, B2M, BACC1, BACH1, BATF2, BATF3, BCAT1, BCKDK, BCL2A1, BCL6, BID, BIRC3, BLVRB, BMF, BMP4, BNIP2, BPI, BRCA1, BST1, BTBD3, BTK, C10orf105, C11orf21, C16orf54, C18orf54, C19orf38, C1QA, C1QB, C1QC, C1orf162, C1orf53, C2, C3, C3AR1, C5AR1, C9orf72, CABP4, CACNA2D4, CALB1, CALCRL, CALHM6, CALML4, CAMKK2, CAPG, CAPNS2, CARD6, CARD9, CASP1, CASP5, CASTOR1, CATSPER1, CAVIN3, CBL, CCDC149, CCDC24, CCDC28B, CCDC88A, CCL17, CCL19, CCL2, CCL22, CCL24, CCL3, CCL8, CCM2, CCNY, CCPG1, CCR1, CCR2, CCR7, CD101, CD14, CD163, CD180, CD1A, CD1D, CD209, CD274, CD300C, CD300E, CD300LB, CD300LF, CD302, CD33, CD36, CD37, CD4, CD40, CD44, CD48, CD52, CD58, CD68, CD7, CD70, CD74, CD80, CD83, CD84, CD86, CD93, CDC42EP1, CDC42EP2, CDC42EP4, CDH13, CDH23, CDK2AP1, CDKN1A, CDKN1C, CDKN2B, CDYL2, CEACAM4, CEACAM8, CEBPA, CEBPB, CEBPD, CEBPE, CEP135, CEP15, CES1, CES4A, CETP, CFAP184, CFAP57, CFP, CGAS, CHKB, CHST15, CHST2, CHST7, CIITA, CIMAP1B, CKB, CLCN1, CLEC11A, CLEC12A, CLEC1B, CLEC2D, CLEC4A, CLEC4D, CLEC4E, CLEC4F, CLEC4G, CLEC5A, CLEC6A, CLEC7A, CLECL1, CLIC2, CLIP4, CLPB, CLTCL1, CMKLR1, CMTM7, CNPPD1, CNPY3, CNTLN, CORO1A, CORO1B, CORO2A, COTL1, COXFA4L3, CPED1, CPM, CPNE9, CPPED1, CPVL, CR1, CREB5, CREG1, CRISP3, CRLF2, CRTAP, CRYBB1, CRYBG3, CSF1R, CSF2RA, CSF2RB, CSF3R, CST3, CST7, CSTA, CTBS, CTNND1, CTNS, CTSB, CTSH, CTSK, CTSL, CTSS, CTSZ, CTTNBP2, CUX1, CX3CR1, CXCL10, CXCL13, CXCL16, CXCL2, CXCR4, CXorf38, CYBA, CYBB, CYBC1, CYBRD1, CYFIP1, CYP1B1, CYP27A1, CYP27B1, CYP2S1, CYP2U1, CYP4F22, CYSLTR2, CYTIP, DAPK1, DAPP1, DBNDD2, DBNL, DCP2, DDB2, DDO, DDX60L, DENND1A, DENND2B, DENND3, DENND6B, DGKG, DHX58, DICER1, DLC1, DMXL2, DNTTIP1, DOCK2, DOCK8, DOK1, DOK3, DPCD, DPEP2, DPYSL2, DRC10, DUS4L-BCAP29, DUSP3, DUSP5, DUSP6, DYSF, E2F1, EBI3, EDA, EDN1, EEF1AKMT3, EGFL7, EGR1, EGR2, EIF4E3, ELANE, ELAVL4, ELOVL3, EMILIN2, ENG, ENSA, ENTPD1, EPB41L3, EPHB4, EPHX1, EPHX3, EPS8, EPSTI1, ERAL1, ERICH1, ERRFI1, ETS2, ETV3, ETV7, EVI2A, EVI2B, EVI5L, F12, F13A1, F5, FAM110A, FAM110B, FAM114A1, FBLN1, FBN2, FBXL5, FBXL6, FCAR, FCER1G, FCGR1A, FCGR2A, FCGR2B, FCGR3A, FCGR3B, FCGRT, FCHO2, FCN1, FCN2, FDX2, FERMT3, FES, FFAR2, FFAR3, FGD2, FGD4, FGD6, FGFRL1, FGL2, FGR, FIBCD1, FILIP1L, FKBP15, FKBP1A, FKBP1C, FLI1, FLT3, FLVCR2, FMNL1, FMNL2, FN1, FNBP1, FNIP2, FOLR2, FOLR3, FOXD4, FOXD4L1, FOXD4L3, FPGS, FPR1, FPR2, FPR3, FRMD3, FSCN1, FTH1, FTL, FUT4, FUT7, FXYD6, FZD1, FZD2, G6PD, GAA, GABRP, GALNS, GALNT6, GAPT, GAS2L3, GAS7, GASK1B, GBP1, GCA, GCH1, GCSAM, GDF15, GDI2, GFRA2, GGTA1, GHRL, GHSR, GIMAP1, GIMAP2, GIMAP4, GIMAP6, GIMAP7, GIMAP8, GLCE, GLIPR1, GLIPR2, GM2A, GMFG, GMIP, GMPR, GNA15, GNG8, GNGT2, GNS, GOLM1, GPBAR1, GPCPD1, GPD2, GPER1, GPNMB, GPR132, GPR137B, GPR141, GPR157, GPR162, GPR20, GPR27, GPR35, GPR65, GPR84, GPRC5C, GPSM3, GPX1, GRAMD1A, GRINA, GRK3, GRN, GRSF1, GSTA4, GUCY1A1, GUCY1B1, H1-0, HAAO, HACD4, HAVCR2, HBEGF, HCAR3, HCK, HCLS1, HDAC3, HDAC9, HEATR3, HECW2, HHEX, HK3, HLA-B, HLA-DMA, HLA-DMB, HLA-DOA, HLA-DOB, HLA-DPA1, HLA-DPB1, HLA-DQA1, HLA-DQB1, HLA-DRA, HLA-DRB1, HLA-DRB5, HLX, HMOX1, HMSD, HNMT, HNRNPA1L3, HOMER3, HOXA1, HP, HPSE, HRAS, HRH2, HSD17B11, HSPA1A, HTR2B, ICAM1, ICAM4, ICOSLG, ID2, IDO1, IDO2, IFI27, IFI30, IFIT1, IFIT3, IFITM3, IGFBP6, IGFLR1, IGSF6, IKZF1, IL10, IL10RA, IL12B, IL13RA1, IL15, IL15RA, IL17RA, IL17RC, IL1B, IL1RN, IL27, IL2RA, IL3RA, IL4I1, IL7R, IMPA2, IMPDH1, INAFM2, INSIG1, INSR, INTS3, IPMK, IQCE, IQSEC2, IRAK3, IRF4, IRF5, IRF7, ITGA4, ITGAL, ITGAM, ITGAX, ITGB2, ITLN1, ITPK1, ITPRID2, ITSN1, JAML, JDP2, JPH4, JPT1, JUNB, JUP, KCNE3, KCNE5, KCNK6, KCNMA1, KCNMB1, KCNN3, KCTD11, KCTD12, KCTD15, KDM1B, KDM4D, KIAA0513, KIAA0930, KIF23, KLF1, KLF4, KLHDC7B, KLHDC8B, KLHL25, KMO, KRT7, KYNU, L1TD1, LACC1, LACTB, LAD1, LAMP3, LAPTM5, LAT2, LBX2, LCN2, LCP1, LDHD, LDLRAD3, LFNG, LGALS1, LGALS12, LGALS2, LGALS3, LGALS3BP, LHFPL2, LILRA1, LILRA2, LILRA5, LILRA6, LILRB1, LILRB2, LILRB3, LILRB4, LIMD2, LIPA, LIPN, LKAAEAR1, LMNB1, LMO2, LOXL3, LPAR1, LPL, LRAT, LRMDA, LRP1, LRRC25, LRRC8C, LRRK2, LSP1, LST1, LTA4H, LTB4R, LTBR, LTF, LY6E, LY75, LY86, LY96, LYL1, LYN, LYNX1, LYNX1-SLURP2, LYPD1, LYPD2, LYSMD2, LYST, LYZ, MACROH2A2, MAFB, MAN2B1, MANBA, MAP2K6, MAP3K14, MAP3K20, MAP3K3, MAP3K7CL, MAP7, MAPK14, MAPKAPK3, MAPT, MARCHF1, MARCKS, MARCKSL1, MARCO, MARVELD1, MAST2, MBD2, MCEMP1, MCM5, MCOLN1, MCOLN2, MCTP1, MEF2C, MEFV, MEGF9, MERTK, MFAP4, MFNG, MFSD1, MFSD2A, MGLL, MGMT, MGST1, MIA, MICB, MIS18BP1, MITF, MMP25, MMP8, MNDA, MOB1A, MOB3A, MOSPD2, MPEG1, MPO, MPP1, MPV17L2, MPZL2, MRAS, MRC1, MRTFA, MS4A14, MS4A4A, MS4A6A, MS4A7, MSC, MSL3, MSLN, MSR1, MSRB1, MT1F, MTARC1, MTHFD2, MTHFS, MTMR11, MTMR14, MTSS1, MX1, MX2, MXD3, MYCL, MYD88, MYO10, MYO1F, MYO1G, MYO7A, MYO7B, MYOF, NAA80, NAAA, NADK, NAGA, NAGK, NAIP, NATD1, NBPF14, NBPF19, NBPF26, NBPF9, NCCRP1, NCF1, NCF2, NCKAP1L, NCOA4, NCOR2, NDE1, NDST1, NECAP2, NEFH, NEURL1, NFAM1, NFKBIZ, NHERF2, NHSL1, NHSL2, NIBAN2, NID1, NLN, NLRC4, NLRP12, NLRP3, NLRP6, NMI, NOD2, NOL3, NOTCH2, NOTCH2NLR, NOXA1, NPC2, NPEPL1, NPL, NPLOC4, NR0B1, NR1D1, NR1H3, NR4A1, NRG1, NRGN, NRP2, NRROS, NSMF, NTSR1, NUB1, NUBP1, NUDT16, NUP214, OAF, OAS1, OAS2, OAS3, OCRL, OGFRL1, OLFM1, OLFML2B, OPLAH, OPRL1, OR2I1, OR52K2, OSBPL11, OSBPL5, OSBPL8, OSCAR, OSGIN1, OSM, OSTF1, P2RX1, P2RX7, P2RY1, P2RY10, P2RY12, P2RY13, P2RY2, P2RY8, PADI4, PAK1, PAK2, PALM, PAPSS2, PAQR4, PARVG, PCDH12, PDCD1LG2, PDGFRB, PDK4, PDPN, PEA15, PECAM1, PELI1, PELP1, PFKFB4, PFN1, PGA4, PGA5, PGD, PGLS, PGLYRP2, PHETA1, PHF19, PHLDA1, PHLDA2, PHTF2, PID1, PIK3AP1, PIK3CG, PIK3R3, PILRA, PILRB, PKP4, PLA2G4A, PLA2G4C, PLA2G7, PLAGL2, PLAU, PLAUR, PLB1, PLBD1, PLCB2, PLEK, PLEKHO1, PLEKHO2, PLOD3, PLSCR1, PLSCR3, PLXDC2, PLXNB2, PLXNC1, PLXND1, PMCH, POFUT1, POGLUT1, POLR2E, POU2F2, PPARGC1B, PPCDC, PPM1F, PPM1L, PPM1N, PPP1R17, PPP1R18, PPP1R3D, PPT1, PRAM1, PRKCD, PRMT2IP, PROK2, PRR11, PRR5, PRTN3, PSAP, PSMA2, PSMB9, PSRC1, PSTPIP1, PTAFR, PTGIR, PTGS1, PTP4A3, PTPN1, PTPN13, PTPRC, PTPRE, PTPRJ, PVR, PYCARD, PYM1, QPRT, QRFP, RAB13, RAB29, RAB31, RAB32, RAB34, RAB39A, RAB3D, RAB44, RAB9A, RALB, RAMP1, RASA4B, RASGEF1B, RASGRP4, RASL11A, RASSF2, RASSF4, RBBP8, RBM47, RBP7, RCSD1, RELB, RENBP, RERE, RETN, RFPL4A, RFPL4AL1, RFTN1, RFX5, RGL1, RGS1, RGS10, RGS19, RGS2, RHOB, RHOC, RHOF, RHOG, RHOQ, RILP, RIN1, RIN2, RIN3, RIOX1, RIPOR1, RIPOR3, RNASE1, RNASE2, RNASE4, RNASE6, RNF130, RNF144B, RNF149, RNH1, RNPEP, ROGDI, RPGRIP1, RPH3A, RPP25, RPS6KA1, RPS6KA4, RRAGD, RRAS, RRP7A, RTN1, RTN3, RUBCN, RXFP2, RXRA, RYR1, S100A10, S100A12, S100A3, S100A4, S100A8, S100A9, S100Z, S1PR3, S1PR4, SAMD4A, SAMD9L, SAMHD1, SAMSN1, SASH1, SASH3, SAT1, SBF2, SCARB1, SCARB2, SCGB3A1, SCIMP, SCLT1, SCUBE2, SDCBP, SDS, SDSL, SEC61B, SECTM1, SELE, SELL, SELPLG, SEMA3A, SEMA4A, SERPINA1, SERPINB10, SERPING1, SETBP1, SETD9, SEZ6L, SFMBT2, SFTPD, SGCA, SGK1, SGK3, SGMS2, SGTB, SH2B2, SH2B3, SH2D1B, SH3KBP1, SH3RF1, SH3TC1, SHISA4, SHKBP1, SHTN1, SIDT2, SIGLEC1, SIGLEC10, SIGLEC11, SIGLEC14, SIGLEC15, SIGLEC5, SIGLEC7, SIGLEC9, SINHCAF, SIRPA, SIRPB1, SIRPB2, SIRPD, SLAMF1, SLAMF7, SLC11A1, SLC12A3, SLC15A3, SLC16A5, SLC18A1, SLC1A3, SLC22A15, SLC22A16, SLC24A4, SLC25A40, SLC27A3, SLC2A6, SLC2A9, SLC31A1, SLC31A2, SLC36A1, SLC36A4, SLC37A2, SLC43A3, SLC45A1, SLC46A2, SLC5A10, SLC6A12, SLC71A2, SLC7A7, SLC8A1, SLCO5A1, SLFN12, SLITRK4, SMAD1, SMAP2, SMARCD3, SMCR8, SMIM29, SMOX, SNCA, SNX10, SNX11, SNX15, SNX18, SNX20, SNX21, SNX24, SNX27, SOCS6, SORT1, SOX15, SOX4, SPARC, SPATA6, SPG21, SPI1, SPIC, SPN, SPOCK3, SPR, SPRED1, SQOR, SRC, SRGAP2B, SRGN, ST3GAL6, ST8SIA4, STAB1, STAC3, STARD8, STAT6, STEAP3, STK3, STK38L, STK4, STK40, STON2, STX10, STX11, STX7, STXBP2, SULF2, SULT1A1, SULT1A2, SULT1A3, SULT1A4, SUMO3, SWAP70, SYK, SYNGR1, SYNGR2, SYT17, SZRD1, TACC1, TACR2, TACSTD2, TAGLN, TALDO1, TAP2, TAX1BP3, TBC1D10A, TBC1D13, TBC1D16, TBC1D2, TBC1D8, TBC1D9, TBXAS1, TCF7L2, TCIRG1, TCN2, TCP11L1, TDRD9, TEDC1, TESC, TET2, TFE3, TFEB, TFEC, TGFBI, THAP10, THBD, THEMIS2, TIAM1, TIAM2, TICAM2, TIFAB, TIMP2, TIPE2, TJP2, TKT, TLR1, TLR2, TLR4, TLR5, TLR6, TLR7, TLR8, TMEM121B, TMEM131L, TMEM144, TMEM14C, TMEM150B, TMEM154, TMEM167A, TMEM170B, TMEM176A, TMEM176B, TMEM191C, TMEM268, TMEM71, TMEM91, TMOD2, TMPPE, TMSB10, TMSB4X, TMT1A, TMT1B, TNF, TNFAIP2, TNFAIP8, TNFRSF14, TNFRSF1B, TNFRSF8, TNFRSF9, TNFSF10, TNFSF13, TNFSF13B, TNFSF4, TNFSF8, TNS3, TOMM34, TPM1, TPPP3, TRADD, TRAF1, TRAF2, TRAFD1, TRAPPC1, TREM1, TREML1, TRIB1, TRIM36, TRIP10, TRIQK, TRMT61A, TRPM2, TRPM4, TRPS1, TRPV2, TSPAN14, TSPAN33, TSPAN4, TST, TTC9C, TTYH2, TTYH3, TUBB2A, TUT7, TVP23A, TWF2, TXN, TYK2, TYMP, TYROBP, UACA, UBD, UBE2D1, UBE2E2, UBE2F, UBXN11, UBXN2B, UCP2, UGGT2, ULK2, UPK3A, USP15, USP3, UTS2, VASP, VAV2, VCAN, VDR, VENTX, VIPR1, VMA12, VMO1, VNN1, VNN2, VPS37C, VSIG4, VSTM1, WARS1, WAS, WDR49, WDR62, WIPF1, WLS, WNT5B, XPNPEP2, XYLT1, ZBTB17, ZC3H11B, ZDHHC1, ZDHHC7, ZFP36L2, ZG16B, ZNF185, ZNF197, ZNF366, ZNF385A, ZNF467, ZNF687, ZNF703, ZNF710, ZUP1, ZXDC, ZYX
